Gene lists read by software from the paper's tables and supplementary files (Rummagene). Names were converted to human gene symbols, whatever the organism studied; row order is not kept.

Genes (10): CD8A, PTPRC, FUT4, CEACAM8, CD14, CD4, MRC1, CD19, NCAM1, CD63
Column: thorax-80-7-s002.pdf-0-Antibody

Genes (14): FUT4, TSPAN8, CD14, EPCAM, CD19, CEACAM6, CD8A, CEACAM8, SIGLEC8, MRC1, PTPRC, CD4, NGFR, NCAM1
Column: thorax-80-7-s002.pdf-1-Antibody

Genes (17): IL9, LIF, CXCL9, MIF, IL13, IL17A, IL4, IL18, CCL2, IL10, KITLG, HGF, CXCL10, TNF, CCL27, IL1RN, CCL7
Column: thorax-80-7-s002.pdf-2-Analyte

Genes (22): VEGFA, CXCL10, IL3, IL13, CCL7, IL10, TNF, IL6, CCL2, LIF, LTA, CXCL9, IL2, IL15, IL9, TNFSF10, IL17A, IL4, HGF, IL5, IL18, KITLG
Column: thorax-80-7-s002.pdf-5-Significant_analyte

Genes (10): IL13, IL17A, CCL7, IL4, IL18, IL1RN, CXCL10, IL2, IL7, IL3
Column: thorax-80-7-s002.pdf-7-Significant_analyte

Paper: PMC12322466
